Paper: PMC12611317
Source: Rummagene, which extracts columns of genes from supplementary tables. Genes are given as human symbols even where the study used another organism, and not in the table's order.

Column: ACEL-24-e70249-s005.pdf-0-Gene_Names
Genes (29): CST7 CTSC DDAH2 PRF1 EVL ARPC5L GRAP2 GBP1 TPPP3 TBC1D10C NAMPT CKB SOD2 MECP2 HDDC2 GNG2 RASAL3 ZYX APOBEC3G AKR1C3 PAXX SLFN5 SH2D1B ADA CSTF2 SLFN11 CRYZ ZNF207 LASP1

Column: ACEL-24-e70249-s005.pdf-1-CLC
Genes (23): HMGN4 SERPINF1 ENPP4 IDS H1-3 VTN COL1A1 LUM NAV3 HMCN1 ABI3 SRSF11 ABCA10 ACTG1 WIPF1 UTP6 RHOC POTEI TSTD1 HBB VNN2 HGFAC COL6A1

Column: ACEL-24-e70249-s005.pdf-2-SERPINA7
Genes (24): ADA2 ALDH7A1 CTSH FTL HMOX1 CR1 H1-2 HBA1 MAP7D3 DAG1 IGFBP2 APOE ANXA5 VCAN SULT1A1 PDLIM1 H2AC21 RBM42 APOC3 PYGL SMC2 MCM3 APOBEC3A ATP5PF

Column: ACEL-24-e70249-s005.pdf-3-KBTBD11
Genes (22): BDH1 ALDH2 HNMT CAPG CES1 DENND1A MNDA PGD IDH1 SERPINB8 KCTD12 HCK CTSZ TNFAIP2 HP ASRGL1 CTSB DPYD RAB3D BLVRB NCF2 CPVL

Column: ACEL-24-e70249-s005.pdf-4-ASPH
Genes (32): FCN1 BASP1 S100A9 S100A8 MPO GCA PADI4 SIGLEC9 AZU1 PLP2 ERLIN2 RAB32 OTULINL CYBB PRTN3 HLA-DRA CYBA NCF4 ELANE MGST1 CD14 CTSG RTN3 HVCN1 RNASE2 PHGDH TMT1A CKAP4 BRI3BP LYZ HSD17B11 PLBD1

Column: ACEL-24-e70249-s006.pdf-0-Unnamed_1
Genes (42): EFHD2 SERPINB1 EVL PAFAH1B3 DSTN FBP1 RAB32 H1-3 HK3 YWHAH DENR DCPS YWHAE CSTF2 SRSF1 PIP4K2A NAGK H1-4 FABP5 THUMPD1 UPP1 PYGL SERPINB8 TALDO1 ENSA NHERF1 CLTC PARP1 S100A9 GIMAP8 ATP6V1C1 CAD U2AF1 NCF2 SULT1A1 CAT USP15 SARNP LDHA UBLCP1 GPI MECP2

Column: ACEL-24-e70249-s006.pdf-1-PLEC
Genes (39): ALB ENO2 HEBP2 CYB5R4 DPYD CTSG VAT1 ALDH2 CORO1A ACTN4 IDUA PDIA5 VPS35L HCK DUSP3 SEPTIN9 EHD3 HIBCH TTLL12 SEPTIN6 ENO1 SOD1 DNAJC13 NSF VPS35 RAP1GAP2 SEPTIN11 STK26 MEAF6 FGR PKM AP2A2 MTHFD1 CASP4 MARCKS PRKCD VPS13C HVCN1 SGSH

Column: ACEL-24-e70249-s006.pdf-2-CPVL
Genes (38): RRAGC PGD ARPC5L COMT CNN2 S100A8 ANXA5 TMEM33 SCPEP1 GBP1 NAGLU REXO2 RPS27A BIN2 P4HB GCDH RTCA SAE1 CES1 CST3 CRYZ RBMXL1 TXNDC5 LANCL1 APOM RNH1 ALDH4A1 PFAS PURA SREK1 FKBP5 IKBKB ARHGAP25 ACP1 HSD17B11 ARAP1 DNASE2 SYNGR2

Column: ACEL-24-e70249-s006.pdf-3-WIPF1
Genes (41): SH3KBP1 IL16 MOB3A NOP56 PRDX2 STAT2 CBFB MYADM ADPGK RAB7A QARS1 MYOF ACADSB CAPG DDAH2 MVD HSD17B4 RASAL3 PICALM RP2 MNDA ALDH9A1 FBL DLST PDAP1 GCA RASSF2 ATP6V1A STRN RECQL ISOC1 PRCP IDH1 VIM COLGALT1 HSP90B1 LYZ CTBP1 CNPY3 PPP1R9B PPP1R12A

Column: ACEL-24-e70249-s006.pdf-4-THBS4
Genes (40): FKBP15 WDR1 LPCAT2 MPO ZYX HMGN4 ACAA2 ZRANB2 CRKL DOK3 ERP29 CMAS STK38 NARS1 ATP6V1B2 PPP1R18 M6PR HPRT1 KCTD12 HLA-G SUB1 PDHB NME2 GBP2 SLC16A3 HP ERO1A HSPB1 CTSB MICAL1 NT5C2 ABHD14B PACS1 NIPSNAP3A GDI2 ADA2 CYBB CTSZ SKAP2 HP1BP3

Column: ACEL-24-e70249-s006.pdf-5-IMPDH1
Genes (35): TES RPA3 HLA-DRB5 EHD1 PURB CALU TSPO FYCO1 UBTF XK BTK HM13 CTSS LGALS9 EML2 SF3B2 LACTB ZNF207 MAPRE2 COMMD4 RNASE6 VPS26A ECHDC1 LSM7 MRTO4 H2BC5 ALDOC LACTB2 PLBD1 GUSB SYK YOD1 IMPA1 PAXX CAMK1

Column: ACEL-24-e70249-s006.pdf-6-PIP4K2C
Genes (37): PPM1A GOT1 ALDH7A1 TMEM205 DENND10 LASP1 AGA SYTL1 PBDC1 PLP2 VAMP8 PIKFYVE MARS1 COPG2 CLC FECH HMGB3 PRKACA PRPF38B CTSH RBM10 SF1 LIMD2 CUTC MAP4 AP3S1 AGTRAP GLS APOBEC3G STRIP1 CD2BP2 GAR1 PDLIM1 FCN1 ADGRE5 AAK1 UPF2

Column: ACEL-24-e70249-s006.pdf-7-UBA3
Genes (32): USP19 TERF2IP NHP2 APOD TBC1D10C TRAPPC12 SF3B4 ELANE BLVRB TPD52L2 ERLIN2 PRTN3 LSM14A CCS SNAP29 PTPN12 CLIP2 CTSC TTC38 ATP6AP1 CDK9 NAP1L4 AP1B1 SPN CNTNAP4 LRPAP1 NME1 DAG1 RHOF STK39 NIPSNAP1 CCDC12

Column: ACEL-24-e70249-s006.pdf-8-PRRC1
Genes (18): BTF3 CGGBP1 GMEB2 HMGN1 PLEC RTN3 ATM RAB29 IGLL5 SLC44A2 NARS2 UBE2D1 IGFBP7 CIRBP RTN1 MMUT RASA3 CYFIP2

Column: ACEL-24-e70249-s011.pdf-0-Gene_name
Genes (46): RAP2B MYO1G SRSF2 TRA2B ITGAL EMP3 ARL6IP5 RPL24 TUBB4B ANP32E H2BC11 SRSF3 RPL14 HNRNPD PAFAH1B2 PDCD6 BNIP2 HPCAL1 PKN1 SYPL1 HMGB1 GANAB HNRNPAB PPP1CA NUCLEOLIN SPCS1 SNRNP70 RAB14 HNRNPH1 DES CSNK2A1 RPS11 OSTF1 NDUFA8 SRSF7 KNG1 SP100 CD44 TUBB RPL4 SERPINA7 MATR3 PPIL3 RPL35A CUTA PRKDC

Column: ACEL-24-e70249-s011.pdf-1-PPP6R1
Genes (46): TFCP2 LRRC25 TMED4 RPL10A TRA2A ANP32A COL1A1 EEA1 H2BC17 RPL26 HGS PSMA5 HNRNPM GNAI2 NUMBL MYO1F ITGB5 UFM1 RPS24 SERPINC1 SASH3 SLFN13 EEFSEC C1QBP LAMP2 PZP ICAM3 KHDRBS1 TAF15 TUBA1B RPS23 PSMB9 APOBEC3C H2AC21 APOH SRSF1 SRSF6 RPS29 RAB5B RPL9 RNPS1 NPM1 OTUD6B PTPRC SRSF11 H2BC26

Column: ACEL-24-e70249-s011.pdf-2-SNRPB_SNRPN
Genes (49): H4C1 BAZ1B RAB10 AFM SH3BGRL3 RPL21 NDUFS3 ASAH1 CUL4A CPNE8 ANP32B RPS26 C4A ATP6AP1 PPIA APOA1 PPIP5K2 SGPL1 CDC42 OSBPL5 RPS16 TXNL4A KTN1 PTBP1 NAV3 RAB6A ITIH2 CTSD PNPO RPL15 RBP4 GLRX5 LRRFIP2 SPN SSR4 MTAP SSR1 F2 ATP6V1F SET A2M SDHB ASPRV1 H2BC5 SMARCA2 CD68 RPL13A BZW2 APOM

Column: ACEL-24-e70249-s011.pdf-3-SERPINF2
Genes (47): GSTP1 HNRNPA0 FXR1 CAPNS2 ATP1B3 LRRC59 ME2 LRP1 C3 OVCA2 COX4I1 MIEN1 HMGB2 RPL38 THBS4 SSRP1 RPS6 ITIH1 PPP2CA NELFCD FAF2 TUBB6 SMARCB1 WDR48 SDHD GIMAP7 RAB37 DDRGK1 OSTC HSPD1 RAD21 ZIC5 TAPBP CD48 TMEM256 SLC25A6 ESYT1 MYL1 HIGD1A KDM2A NAA10 SUPT16H RAB2A HSD17B8 GNB2 LYN RBBP4

Column: ACEL-24-e70249-s011.pdf-4-NDUFV1
Genes (47): TAP1 TMED10 NUTF2 LSM4 AKT1 TMX1 RPA3 GAPDH SEC11A PTPRE NDUFB3 COL4A6 RPS10 RPS13 ERH RPS2 XPOT NECAP2 ADGRE5 SERPINB6 LAMTOR3 HMGA1 RTF2 IFT25 RPL7 AFP RPS27A ARL1 TBC1D13 G3BP1 SNCA ABRAXAS2 LSM3 H1-10 CSTB RALB TMEM43 VDAC1 ACTA1 CAPN2 PCYT2 ITIH3 SPCS2 TPP1 PPARD MAP2K4 HPSE

Column: ACEL-24-e70249-s011.pdf-5-MYLK
Genes (48): EBP RAB27A DYNC1I2 NDUFS7 SRSF9 MOGS VPS39 ACTA2 NIPSNAP1 RPS7 MTCH2 SRM RPL18 ITGB2 ITIH4 PCYOX1 ITGAX DBI GUSB MICAL2 HPF1 BLOC1S5 CLPB RBMX UFC1 MTPN SURF4 RPS14 RP2 LAIR1 SLC25A4 COL6A1 S100A10 GLRX PPP1CC CYC1 PNP RPS9 SUPT4H1 ATL3 ARFGAP2 FKBP4 ECI1 H2BC14 DDOST HLA-A ATP5F1C BPNT1

Column: ACEL-24-e70249-s011.pdf-6-APMAP
Genes (48): CANX VDAC2 TPM2 SLC25A11 BSG PCYOX1L BUD31 KRT74 SUMF2 HMCN1 NDUFS1 ERAP1 NDUFB9 PHB1 NDUFA6 SHMT1 AIMP2 FKBP2 KPNA3 SCAMP3 NCSTN DTD1 TMEM33 COX7A2 EIF3K ITGA4 SLC25A5 DLAT PKM RER1 TRIR DCUN1D1 RPL28 MOB1A SRSF10 FCER1G RPS8 AP2S1 DECR1 TMT1A LMAN2 CYB5R3 IFI35 ACTG1 RPL27A RPS6KA5 CALML3 SUN2

Column: ACEL-24-e70249-s011.pdf-7-PDXP
Genes (26): RBM39 CMPK2 SCFD1 ARL8A VDAC3 BLMH TMEM123 ACTBL2 COXFA4 TPM1 IGLL5 PHB2 HEBP1 IDH3A HM13 COMT NUCB2 MT-ATP6 SCCPDH DPM1 VAPA GABARAPL2 ATP5MG ACAA1 LIMS1 DERA
